Paper: PMC11241240
Source: Rummagene, which extracts columns of genes from supplementary tables. Genes are given as human symbols even where the study used another organism, and not in the table's order.

Column: ijms-25-06876.nxml-Table_4-Target_Receptor
Genes (6): ADRB1, ADRB2, AGTR2, CCR1, CCR9, DRD2
